Paper: PMC12354846
Gene lists read by software from the paper's tables and supplementary files (Rummagene). Names were converted to human gene symbols, whatever the organism studied; row order is not kept.

Column: 41467_2025_62243_MOESM9_ESM.xlsx-Sheet1-Supplementary_Data7_List_of_tissues-shared_imprinted-like_genes
Genes (95): ACSF3, ADH1C, ALDH1A2, ALKBH4, ANKZF1, AP5Z1, ARHGEF37, ARL10, B4GALNT2, BDH1, BOC, BST1, CCL14, CCT2, CD24, CD9, CDK15, DCAF16, DDO, DNAJC6, DYRK3, ENO3, FADS1, FAM174C, FBXO46, FMO2, G0S2, GBP5, GCC1, GFRA2, GLYCTK, GNG10, GNLY, HUS1, IGF2, IGF2R, IGSF11, KBTBD6, LCN10, LRRIQ3, MARCKSL1, MARK3, MCFD2, MPV17, NAP1L5, NDN, NIP7, NNAT, NR1H2, NUBP2, OSTC, PCDHB4, PEG10, PEG3, PGAM1, PIGF, PIGP, PLAC8, PLAGL1, PLXNB1, PRRC2C, PTGDS, PTPDC1, RAB20, RPL15, RPL27, RPL31, RPS15A, SCUBE2, SEL1L3, SGCE, SGF29, SHLD2, SLC25A2, SLC40A1, SNRPD2, SNRPN, SNTB1, SPIC, SPX, SRP14, SULT1A3, TAF1C, TCEAL4, TEDC2, THOC7, THYN1, TKTL2, TLR5, TMEM44, TRAF5, TRIM47, WWP1, YAE1, ZBTB48

Column: 41467_2025_62243_MOESM12_ESM.xlsx-Sheet1-Supplementary_Data10_Details_of_phase-specific_signals_identified_through_multi-omics_analysis_of_known_imprinted_genes_between_BF_and_LD
Genes (29): AMPD3, ASB4, CDKN1C, COMMD1, DHCR7, DIRAS3, DIS3L2, DLK1, GATM, IGF2, IGF2R, KBTBD6, MAGEL2, MEST, NAP1L5, NDN, NOB1, PEG10, PEG3, PGM2L1, PHLDA2, PLAGL1, PON2, PPP1R9A, SGCE, SGIP1, SLC38A4, SNRPN, TACC2

Column: 41467_2025_62243_MOESM16_ESM.xlsx-Fig_4b-Unnamed_2
Genes (212): ACBD7, ACOT4, ACSF3, ACTMAP, ACTR10, ACVRL1, ACYP1, ADAM32, ADH1C, ADORA3, ALDH1B1, ANAPC5, ANKRD29, ANKS1B, AOX1, ARHGAP22, ARHGEF25, ARID5A, ARPC5, ASCC1, BATF3, BLNK, BOC, BSCL2, BST1, CA13, CCDC122, CCDC14, CCDC39, CCDC51, CCNY, CCSER1, CD200R1, CD24, CD247, CD9, CDK10, CDK15, CDKN2C, CEP44, CEP78, CHST9, CHTF18, CIB2, CTTNBP2, DCAF16, DCAKD, DHDH, DHODH, DNAAF2, DPH1, DPH2, DPP7, DYNC2LI1, DYRK3, EDF1, EDNRB, EMSY, EPHX2, ETFBKMT, FADS1, FADS3, FAHD1, FAM161A, FAM174B, FAM174C, FAM43A, FARSB, FBXO46, FHIP2A, FLYWCH1, FMNL2, FUT2, GATC, GBP5, GCC1, GGCT, GLIPR1, GOLGA1, GSTM4, H3-3A, HAUS3, HAUS4, HDDC2, HMG20B, HOXD1, HVCN1, IFT38, IL21R, IL4R, IQCC, ISCA2, KHK, KIF17, KIF7, KIT, KLHL17, KMO, KPTN, LIG1, LRRIQ3, LRSAM1, LSM10, LYSMD2, MAGEL2, MAGI3, MAMDC2, MAP3K13, MARCKSL1, MASP1, MCFD2, MEST, MKNK1, MTA3, MTMR6, MTUS2, MUSK, MYL9, NAP1L5, NDN, NFS1, NIP7, NR1D1, NR1H2, NUF2, OCA2, P2RY12, PABPC4L, PACSIN2, PCDHGB1, PEG10, PEG3, PFAS, PIGP, PIGV, PIN1, PKHD1L1, PLAGL1, PPARD, PPAT, PPIL2, PPP1R12C, PSMG4, PXYLP1, QRICH1, RAD9A, RARA, RASL11B, REV1, RFC5, RFT1, RIOX1, RNF111, RNF135, RNF43, RPL15, RPL27, RPL31, RPL7A, RPS15A, RPS20, RRM2, SACK1G, SART3, SCARB1, SELENOW, SGCE, SGIP1, SGO1, SHLD2, SLC25A15, SLC35D4, SLC40A1, SLC46A3, SLC49A3, SLC7A7, SNRPN, SNTB1, SNX5, SPG21, SQOR, SRP14, SRSF7, STK39, STRADA, SUPT5H, SYTL2, TACO1, TAF1C, TBL1X, TCP11L2, TEDC2, TERB1, TMEM120A, TMEM51, TOPORS, TPRN, TRAF1, TRAF5, TRIM16, TUBA1B, TXNRD2, UGCG, VASN, VWA5A, WDR62, ZBTB22, ZBTB48, ZMYND10, ZNF580, ZNF614, ZNF789

Column: 41467_2025_62243_MOESM16_ESM.xlsx-Supplementary_Fig_5b-Unnamed_1
Genes (17): ASB4, CDKN1C, DLK1, IGF2, IGF2R, KBTBD6, MAGEL2, MEST, NAP1L5, NDN, NNAT, PEG10, PEG3, PLAGL1, SGCE, SGIP1, SNRPN

Column: 41467_2025_62243_MOESM16_ESM.xlsx-Supplementary_Fig_5c-Unnamed_1
Genes (22): ACD, ASB4, CDKN1C, CMKLR2, DLK1, FASTK, GLI3, IGF2, IGF2R, MAGEL2, MEST, NAP1L5, NDN, PEG10, PEG3, PLAGL1, PON3, SGCE, SNRPN, SVOPL, ZDBF2, ZNF396

Column: 41467_2025_62243_MOESM16_ESM.xlsx-Supplementary_Fig_5g-Unnamed_2
Genes (179): ADAM7, ADCY10, ADGRF4, ADH1C, ALDH1A2, ALOX15, AMDHD1, AMDHD2, ANKEF1, ANKZF1, ARHGEF39, ARMC1, ARNT2, ASB4, ASIC1, ATAD2, ATP6V1G1, B3GALT4, B4GALNT2, BCKDHA, C1RL, CAPSL, CBX2, CCNB2, CD164L2, CD200, CD24, CD63, CDC37L1, CDC50B, CDK15, CEP83, CERS2, CGREF1, CHN2, CISH, CRYM, CYP1A1, DAO, DCLK2, DMP1, DMTN, DNAAF4, ELOVL4, ERLEC1, ESPL1, ESRRG, FABP3, FADS1, FADS2, FAM174C, FAM53B, FANCL, FBXO46, FBXW9, FEN1, FSAF1, GAMT, GCC1, GLYATL2, GNLY, GYS2, HACD4, HAGH, HAPLN4, HAVCR2, HEPACAM2, HHIPL2, HMMR, HSPBP1, HTR3A, ID1, IMMP2L, KBTBD6, KLHL40, KRTCAP3, LAMA1, LEKR1, LENG9, LHCGR, LIPG, LRRC43, LRRIQ3, MAGEL2, MANEAL, MCFD2, MCTP1, METTL3, MRPL10, MRPL37, MT1A, MTNR1A, MYO1F, NAP1L5, NBEAL2, NDN, NEK5, NIP7, NOMO2, NR1H2, NUBP2, OLFM3, PALLD, PCDHB4, PCYOX1L, PDE6C, PDGFA, PEBP1, PEG3, PENK, PEX11A, PGAM1, PHACTR4, PLAGL1, PLK1, POLD3, PON3, POU2AF3, PPP1CC, PTK2, PTOV1, PTPN18, RAB3IP, RHOA, RNF180, RPS11, RPS14, RPS15A, RPUSD1, RXFP2, SEMA4G, SEMA6D, SGCB, SGCE, SGF29, SHISA3, SIX2, SLC16A11, SLC40A1, SLC68A1, SNRPN, SPATA18, SPATA6L, SPIC, ST6GAL1, ST6GAL2, STARD5, TAF1C, TAF9, TAGLN2, TCTN1, TEDC2, TESPA1, TEX14, THYN1, TKTL2, TLR10, TLR5, TMEM269, TMEM53, TRAF5, TSPAN17, TSPAN5, TSSK4, TTC29, TUBD1, TUBGCP4, TUFT1, UBC, VTCN1, WHRN, WSCD1, WWP1, YAE1, YRDC, ZDHHC22, ZDHHC8, ZNF396, ZSCAN9
